Source: Rummagene, which extracts columns of genes from supplementary tables. Genes are given as human symbols even where the study used another organism, and not in the table's order.

Genes (803): NOSIP, BACE1, MYH7, CTSD, MT-CO1, MAPK9, SPP1, SDHB, PRKG1, EPRS1, PPOX, CCND1, MAPK14, THBS1, CYP11B2, MTR, MRPS2, MT-ND4, ADCYAP1, SMPD1, TPD52, FANCD2, GSTM3, MRPS14, IKBKG, OSER1, POR, SGCB, PLA2G4A, CACNA1C, CHAT, ALPP, PLAU, FTO, NDUFS4, SGK1, RARA, IL17A, NOS3, BCL2, MRPL44, BAD, TRPV1, SCN4A, ARG1, AGT, ATF2, CREBBP, MT-CYB, MAPKAP1, PECAM1, NCF2, ABCB1, QRSL1, NR3C1, CRHR2, GSTT1, CYB5R3, TNFSF10, PC, MRPS23, MT-ND1, XBP1, C2orf69, PPARGC1A, PARK7, CASP4, HFE, NOTCH1, G3BP1, MRPS16, TP53INP1, GJA1, PLA2G7, CYP2D6, ARG2, EIF2AK3, GSTA4, CRHR1, IL1R1, PPP1R15A, RPA1, IL4, SOD3, LPO, SETD2, POLG, IDO1, TPH1, IGF2BP1, IL1A, PDIA2, PGD, ALAD, CRP, VEGFA, PDLIM4, SRXN1, FAS, SCP2, MAPK1, HTT, CASP3, RAD51, MAPKAPK3, BMP6, NOD2, G6PD, GPT, CASP9, GLA, NRF1, SESN1, HSPA5, AHSP, DUSP19, ITGAM, DMD, VCAM1, ERN1, RAC1, TERT, POLR1C, VWF, DSPP, TXN2, NGF, NFKBIA, HDAC2, PTGIS, NOTCH3, ALDH1A1, MSRB3, PIK3R1, TLR2, SNAP25, KNG1, CCL2, ANXA5, CYCS, CHUK, BCL2L11, CXCL1, PRKAA2, NFE2L2, COA8, TRAF2, GRIN1, HSPB1, CUL3, UGT1A1, MICOS13, TPO, MSRB2, CDK5, TRDN, ADCY5, TRPM2, CYP2E1, ELN, DDAH1, TIMM22, NDRG1, P4HB, LOX, ATF4, SCARA3, AGER, ELAVL1, UCN2, SLC18A3, MYLK, SMAD3, SERP1, PRDX3, TRPA1, GLRX, MLYCD, MTOR, PPP3CA, CCL3, GPX4, CTSB, NOS1, DECR1, RYR2, ECHS1, EIF2S1, AKR1C1, KCNJ5, SLC2A4, BCKDHB, NDUFS6, UCP3, FAAH, HSPA8, ATM, S100A8, DDAH2, APOB, CYP17A1, RHOA, MSRB1, C9orf72, GSTA2, VIM, EP300, BAX, KRIT1, AKR1A1, UCN, MB, NDUFC2, CTNNB1, HSPD1, NDUFA6, GPX3, DYNLL1, BDKRB2, ERCC6, FKBP5, AKAP9, FDXR, ATF3, PRKCG, GSTZ1, ASL, SCARB1, GSTM2, FLT1, PRDX1, PPARA, SLC22A5, ADRB3, UBE3A, HYOU1, GBA1, MICB, GLO1, HMOX2, EIF4G1, CAMK2A, MAP2K2, NCF1, PIK3CG, ACP1, ALDH9A1, GAL, EGR1, STK25, EPO, UCP2, GFM2, GLRX2, PARP1, ZFAND1, SLC17A5, MPO, MAP2K4, ATP1A3, CS, KCNJ2, TRPM3, NDUFS7, H6PD, ATP5F1E, MT-ATP6, CALM1, S100A9, TMEM161A, CYP2C19, RAF1, OLR1, ICAM1, CD44, LTF, CAMK2G, CREB1, EME2, NOS2, OSGIN2, IRS1, SDHAF1, IL18, VCP, PPARG, PAH, CRH, BCHE, NEIL1, EIF4E, FAM120A, PDE5A, SLC25A1, CDKN1A, TACR1, ANK2, NPPA, SLC8A1, OXR1, MTRR, EGFR, ESR1, PLCG2, C1QBP, TF, STAT1, MIEF2, TARS2, HSP90B1, FOXO3, INS, GHRL, ELANE, ALOX5, PTPN11, SERPINF1, ADH7, F5, GSS, CSF1, FXN, TJP1, SOD1, CAT, PRDX4, NDUFV1, TREM2, APOE, F3, PIK3CA, SIRT1, CNR1, DRD2, ALDH3A1, COX4I1, ACOX2, SUOX, REN, SLC2A1, COX5A, DYRK3, PTCD3, UCP1, LMNA, ALOX15, NOSTRIN, ACAD9, MRPS34, GSTA1, CYP3A4, DBH, ADM, HSPA1B, GSTP1, IL13, PRKCZ, GPX7, POMC, PON2, CYBB, SDHD, NOL3, BDNF, MTHFR, ACO1, MAP3K7, CLU, SQSTM1, RAC2, CYP2C8, NDUFS3, ELAC2, UQCRFS1, TGFB2, SIGMAR1, IKBKB, LIAS, CASP7, HMOX1, HSPA4, MT-CO2, FMO1, ACADM, JUN, VIP, PTS, SCD, HADH, GSTM1, TLR4, PNPT1, CPT2, MRPS22, FMO3, RPS6KA4, ALDH3A2, FMO4, KDR, HADHB, NFE2L1, PTEN, OGG1, TAC1, SELP, MAP3K5, MAOB, CYP4F2, MUC1, SLC25A20, SYK, BLVRB, MAPK8, ADIPOQ, SIRT3, CYP2J2, ATP5MK, ALB, EGF, SCN4B, ZFP36, ABL1, NFS1, PSEN1, NPM1, CD36, MRPL3, THBD, GADD45A, PRKN, HTRA2, RORA, OGDH, SMAD4, PRKCB, CREB3, EARS2, CRYAA, CFTR, GATC, CYP24A1, PLAT, PLG, ADRB2, KCNQ1, MAPT, PARG, STIP1, PRODH, PRKD2, OXTR, KCNE2, BAK1, TXNRD2, SLC1A3, HSPA1A, SDHA, PKP2, MT-CO3, CDK2, CRAT, FMO2, CXCR4, FGF2, OXT, FKBP4, INSR, SNTA1, DLD, SERPINE1, GPX1, ATR, HMGCR, MIPEP, MAPK8IP1, XDH, ODC1, H2AX, LRRK2, DAXX, CP, MRPS28, VARS2, HADHA, OPRM1, SP1, QRICH1, KLF2, MUTYH, E2F1, PNKP, MAP2K6, ALDH2, ETFA, CYGB, PPIF, EPHX1, FASLG, NDUFA9, F2, CYP1A2, AGRN, NOX4, NUDT1, NTHL1, CYP2A6, MTO1, TGFB1, NDUFS8, MRPS7, HDAC1, MAPK11, COMT, TTN, BMP2, ACADVL, ATP5F1A, KCNMA1, NOX1, CASP2, NPPB, HBA1, SESN2, ITPR1, TNF, MAPK10, LBR, MTRFR, ACTA1, EHHADH, DUSP1, BCL2L1, GSTO1, RB1, PCNA, RPS27A, NDUFV2, NR3C2, SOD2, MTFMT, CYP2B6, MSR1, HSPA9, OXSR1, TXNRD1, MAP2K1, TNFRSF1A, GDF15, CLEC4A, ACTB, PTK2B, SPR, NPY, RYR1, KRAS, GLUL, MAP2K3, ADPRS, EIF2B5, IFNG, DLAT, NR2C2, MT-ND3, STK24, ABCA1, MDM2, MGST1, GAPDH, CALCA, MAPK3, PRKCA, RPS6KA5, IL10, HSP90AA1, DDX3X, CACNA1S, OSGIN1, BRCA2, BRCA1, MRPS25, TRMT10C, ACOX1, EDNRA, CALM3, CDKN2A, HSD17B4, PRKAA1, TIMP1, TH, DUOX2, EIF2AK4, HERPUD1, CASQ2, PXN, GFER, ASS1, PRDX5, MMP2, SFXN4, HSP90AB1, DNM1L, TP53, LYRM4, APEX1, CRYAB, TG, NQO1, TIA1, CALR, ADH5, CCL5, TARDBP, XRCC1, IL2, CYP1A1, TXN, CDKN3, FMR1, LONP1, CEBPB, PON1, PRKAB1, HRH2, ACADL, PRKD1, LDHA, FN1, STAT3, CD69, MAPKAPK2, CYP27A1, RELA, FOXO1, KEAP1, CYP11A1, CPT1B, DAPK1, PPARD, CPOX, EEF1A1, ABCD1, CXCL8, PRDX6, AARS2, ETFDH, TSFM, DDIT3, STK4, CBS, SCN5A, ISCU, VHL, FASTKD2, EPHX2, ADRB1, SRC, SHC1, ATF6, CYP3A5, F8, CAV3, PTGS2, CHKA, PDHA1, LEP, FOS, PINK1, CDKN1B, STUB1, SERPINA1, CPT1A, CYP19A1, RCAN1, MANF, PRDX2, MYC, TYR, ERCC8, MAOA, SLC25A4, AOX1, APP, NOS1AP, DNMT1, IGF1, CALM2, ATP2A2, CHEK1, CAV1, GSR, IL1RN, SLC6A4, YARS2, MDH2, ALOX12, JAK2, ACE, REST, CCL4, MIF, KCNH2, PRL, NLRP3, EDN1, SST, SELE, FARS2, NGB, GLUD1, MAPK12, HBG2, MAPK13, DHCR24, HRAS, CAPN3, HMGB1, PTGS1, AKR1C3, HSD17B10, MMP9, SLC4A1, VARS1, TUFM, GTPBP3, TRPV4, PRKCD, NDUFS2, EPX, ACADS, APOH, TLR9, CYP2C9, CCL11, ALKBH1, GSK3B, SELENON, MMP3, VDAC1, HIF1A, SIRT2, PPIA, IL6, ETFB, MT-ND5, KCNE1, APOA1, MMP1, CYP1B1, AKR1B1, IGF1R, GCLM, S100B, GCLC, CD40, PLA2G6, EIF2AK2, HSF1, GCDH, AKT1, PRNP, TNFRSF1B, AS3MT, AGTR1, HBB, PLA2G2A, AOC3, IL1B, SNCA, MRPL12, UQCRQ, NDUFB9, PTK2, EIF2AK1, CASP1, NDUFS1, CASP8, GGT1, CARS2, PTPN1, JUNB, ITGB1, MT-ND2, MSRA, GCH1, MAP2K7, NFKB1, GFM1, HTR2A, CYBA, AIFM1, SDHC, ABCC1, TSPO, GPX2, GATB, NOA1, ACHE, CYC1, ERO1A, DSP, HP, TXNIP, FTL
Column: Table1.xlsx-Sheet1-Table_S1_807_Oxidative_stress_genes

Genes (754): LPL, DUSP4, CCDC88A, OSCAR, PLEKHM2, RASSF4, RAB31, HSD3B7, FBLN1, DUSP10, ASGR1, CEBPA, SGMS2, PDGFC, RGL1, RETREG1, PLXDC2, CCL18, LIPA, PARP8, CD48, CDC42SE2, TFRC, GNG2, CTDNEP1, CCL3L3, CXCL2, CD86, NCLN, QKI, TNFAIP2, FTL, LGALS9, COL5A2, ABCG1, CES1, EPB41L1, LRRC25, APOD, PCOLCE, SPOCD1, CCN1, NRP1, TFEC, PHF1, CD68, ABI3BP, SDSL, MCOLN1, LPAR1, NFKBID, DOCK4, DNASE2B, IL10RA, LEO1, MITF, PDCD4, CASP8, NCF2, ZFYVE26, NKG7, KCNN4, CD14, ZFP36L2, EMP1, HMGB2, DMXL2, COL3A1, NAGA, CTSS, CA2, COL1A1, COL14A1, LOXL1, CREM, SVIP, TEX2, CTSA, AMIGO2, SMPDL3A, ADAMTSL4, NR3C1, EFEMP1, INF2, LGMN, STEAP1, GABPB1, SDC2, FCGRT, SLC16A6, OTUD1, SLC31A1, ADCY3, ARHGAP10, IL1RAP, SSPN, QSER1, SLC31A2, HPGDS, MYOF, ARHGAP45, SLC26A11, P4HA2, SYTL3, CD3D, NLN, PNPLA6, SNTB1, MPND, LEPROTL1, KMT2E, DSC2, CXCR4, ITGA2, CKAP4, GPBP1, DOK3, RRAGD, CCL20, NPL, RSBN1, GNS, TNFAIP8, CD109, TYROBP, CCL4, CMC1, SOWAHC, UBASH3B, SH3BP4, C2, TPP1, CEP170, NCOR2, CERCAM, CYFIP1, C1QB, SRGAP1, ARL11, DOP1B, PRKCH, TNS3, TNFRSF1B, SLC29A1, QSOX1, HEXB, PTPRO, C21orf91, FUOM, STK4, BACE1, TCN2, SELENON, MS4A14, SLC41A2, STK17A, FNIP2, GEM, FAM89A, SCCPDH, CCL13, ADH1B, PTGFRN, DDIT4, GRN, ADAM17, CLDN23, COL1A2, RESF1, ACAP1, ISG20, SERPINF1, EVA1B, SLC11A1, LTA4H, COL8A1, DUSP2, PIK3R1, FNBP1, FNDC3B, RHOQ, ARAP2, OAF, CD2, GASK1B, ABHD5, LTC4S, OFD1, GLMP, CCL3, FABP4, TNFAIP3, ZMIZ1, ZFHX3, ATF7IP, NR1H3, GZMB, GNA12, ABHD8, GPR65, HSD17B14, AP2S1, TNS1, MNDA, PLAC8, ME3, EGFR, EMB, ORMDL3, COL6A2, TGM2, DSE, KCTD12, GPR171, CTHRC1, CTSK, SNX8, UNC93B1, MERTK, NMB, TBCC, LY86, TTC7A, MMP14, RAC2, LILRB2, NFIX, SPIRE1, MGLL, LYSET, ZYX, SLC38A6, ICAM3, DOCK7, CXCL16, ARRDC4, ZDHHC9, ABCC3, SNX27, KDELR3, FAM20C, CLEC2D, WDFY3, FCHO2, PTGER4, ANPEP, CRTAM, ECM1, FN1, SERPINA1, CD81, ABL2, SLC16A10, CCL5, ZNF503, LGALS3, FMN1, GRK3, LILRB1, MRPL1, FYN, CD300LF, P2RX4, SCARB1, ATP6AP1, IGFBP6, MAN1A1, CD7, HCK, STAC, CD69, MOB3B, BST1, BASP1, STAC3, KIAA0930, NOTCH2, MS4A4A, VMO1, SLC15A3, HK3, TM4SF19, MFAP4, AP5B1, VPS37C, SLA, CLEC7A, SLC66A1, FMNL2, CXXC5, GK, SLAMF8, RBMS3, SLCO2B1, ACP5, RXRA, ADAM9, RND3, PLAUR, SLC8A1, PLA2G15, CHPF, NIBAN1, COL6A3, LRP1, NAP1L4, CLEC5A, TGFBI, ALCAM, SLC19A2, CTSL, PPARG, CST7, PLTP, KYNU, ITGB4, ADTRP, GALNT12, PRKX, SERINC2, PCOLCE2, TPD52, FPR2, ELF1, PKD2, STEAP3, LTBP2, FBN1, AVPI1, LTB, CD300C, MTHFD1L, PLA2G7, ARL8A, CTSB, MCEMP1, LRRK2, ADM, APOC1, PLXNA1, NAIP, MCRIP2, ITGAM, VAT1, PHLDA3, MFSD1, STK17B, MS4A7, ACE, IKZF1, CMKLR1, PTPN7, LHFPL2, SLC4A7, KCNE3, BCAT1, GCHFR, IL32, CHST12, HLA-DOA, SIGLEC9, KIF1B, PCSK5, MMP2, SCARB2, BIN2, IER3, LTBP1, DEFB1, SYK, TTL, RMDN3, SLC43A3, PRELP, TLR2, SPP1, CSF1R, ARSB, OLR1, RUNX3, SIRAL2, SNX24, FCGR2A, ARAP1, DAPK1, ETS1, ELN, LPIN1, MSR1, RRAS, ITGAX, CYBB, MRC1, PLOD3, TBC1D2, FABP5, ABCG2, SOCS1, TOMM40, TBC1D9, ARHGAP15, CYP27A1, GPC4, C7, OLFML3, RBP4, FUCA1, PKP2, LILRB4, GLIPR2, GLRX, SLC29A3, EPB41L3, ABHD17B, JMJD6, CCN2, SEMA3C, PDE4DIP, MMP19, KLF4, CENPW, FABP3, PDE3B, ABHD12, RETN, COXFA4L3, ATP6V0A1, PIM2, THBD, TLR4, SYNE2, PMP22, RHOH, SMYD3, NFIC, CDCP1, OTOA, SIRPA, CXCL5, RCN3, CORO1A, INHBA, APOE, SNX10, TNNI2, GNB4, PDE4B, EMILIN2, SPRED1, C3, OSBPL1A, TLCD2, SH3PXD2B, SLC8B1, DHCR24, RAB42, GPC3, ARHGEF1, RASA2, FBLN2, FLVCR2, EREG, ITGB5, FGF7, C11orf96, VWA5A, BHLHE41, CARS2, GAA, PAPSS2, GSDME, MEGF9, C1QC, GBA1, COQ2, TMCC1, GM2A, SCD, SYTL1, SLC27A3, AHCYL1, C3AR1, CCNH, NCEH1, SIGLEC1, SLC43A2, CAPS, GZMA, RALGAPA1, CYSLTR1, COMT, PSD3, BATF, C5AR1, CXCL3, DENND5A, CPT2, TPBG, GLA, BTG1, CPVL, MXRA8, TMEM164, HLA-DMB, ADORA2B, CLEC12A, SPON1, APLP2, CYBRD1, GBGT1, SHB, SPI1, AQP9, SRGN, SAMSN1, MPZL1, BRI3, ALOX5, SDS, GAB2, PPT1, SRSF7, UBE2E2, GRINA, FRMD4A, NUPR1, DNAJC5B, FGR, KMO, BIRC3, WDR81, SPRY2, CLEC11A, FPR1, TSC22D3, ZNF385A, SORT1, PLD3, MTMR11, EMILIN1, TYMP, MACROH2A1, ADAP2, PDLIM3, SIDT2, UBTD1, ADA2, CHML, GAS7, IFI30, TUBA4A, C12orf75, COL8A2, PILRA, ST14, APOBEC3G, COL5A1, CSTA, ITGB8, TANC2, NPTN, SMCHD1, SYAP1, ARHGEF10L, ID2, SLC71A2, MACC1, LILRA6, BLVRB, RARRES1, COLGALT1, C1S, VSIG4, PPP1R14B, SFXN1, A2M, MAFB, C1QA, HBEGF, OSBPL11, LYZ, PRAM1, SCPEP1, IGF1, SLC7A7, TCF7, VAC14, THBS3, PGD, PSEN2, RAB20, SDC3, KLRB1, PBXIP1, ITM2A, C1R, PIP4K2A, PTAFR, RAB7B, ACP2, ATP6V1B2, RASSF5, PPP2R5C, CFH, B3GNT5, EEPD1, TRIO, TUSC1, RHOU, CARM1, ATP6V0D2, HCAR2, DCN, TMEM37, EVI2A, PLOD1, SLC35E3, IRF5, CHI3L1, COL6A1, RNF135, CD36, ATP6V1A, SLC39A13, CCDC80, RGS1, KIF16B, CORO1C, KCNE1, SOAT1, CTSD, FCER1G, RNF19A, HK2, COLEC12, FCGR1A, MRAS, CDC42BPB, RNF217, FBP1, ITIH5, GLT8D2, SLC17A5, RBM47, SMCO4, C1orf56, EXT1, CD163, CD3E, LDLRAD3, PSAP, GLDN, ACSL1, BCL2L11, BTN3A2, MFSD12, LAIR1, MARVELD1, MME, RPP25, FGFR1, PDPN, P2RX7, TTYH3, PLPP3, CDH11, MYO1E, OPN3, IGSF6, CTSZ, ANOS1, LILRB3, SHTN1, DEF6, TREM1, MRC2, SLC68A1, FAM177A1, PPP1R2, AKR1C3, CEMIP2, EIF4EBP1, VPS37B, PDE4D, FCGR2B, ERLIN1, PRDM1, SLC49A3, IDI1, CBLB, TCF7L2, CYP1B1, SC5D, SLC1A3, FPR3, SERPINB9, CLIP4, CCND3, GPNMB, MYD88, ALDH2, LAMC1, DAB2, PLBD2, SIGLEC7, ANKRD44, HNMT, LUM, KCNMA1, HOMER3, SLC7A8, CREG1, PTPN12, TMEM51, HMOX1, CSTB, IL1B, LSAMP, PLBD1, ATP13A3, SPNS1, GAS2L3, NEK6, RCAN3, OLFML2B, TREM2, FSTL1, NRP2, PDXK, RRP36, LAMP2, RGS12, CFD, FGD4, FAM20A, CCR1, FKBP11, SFRP2, FMNL1, DNAJC13, VCAN, FKBP15, TRPV2, ABCA1, NAGLU, CD276, IL1RN, IRAK1, TNFSF13B, TIMP2, MARCO, PLXNB2, MGAT1, PIK3IP1
Column: Table2.xlsx-Sheet1-Table_S2_Differential_expression_analysis_result_between_OS-high_and_OS-low_cells

Paper: PMC12719287
